Paper: PMC8614580
Gene lists read by software from the paper's tables and supplementary files (Rummagene). Names were converted to human gene symbols, whatever the organism studied; row order is not kept.

Column: animals-11-03231.nxml--Gene
Caption: for each target gene with Prime 3 software. Canine primers selected were as follows (**Table 1**)  Selected canine primersIL10IL2IL6IL7IL8
Genes (5): CXCL8 IL10 IL2 IL6 IL7
